Paper: PMC8754391
Source: Rummagene, which extracts columns of genes from supplementary tables. Genes are given as human symbols even where the study used another organism, and not in the table's order.

Column: NIHMS1749811-supplement-Source_Data_Figure_2.xlsx-Fig_2b-Unnamed_1; NIHMS1749811-supplement-Source_Data_Figure_2.xlsx-Fig_2b-Unnamed_15
Genes (232): PRKAR1A, SLC1A7, NCAM1, ODC1, PET100, RPL27A, LONRF3, RASD2, BOLA3, UCP2, CDKN1A, SOX4, PGK1, TMEM171, HERC3, COX19, LGR6, SELENOW, MRPS34, RCAN1, HK1, GTF3C6, BBLN, TMEM218, UBTD1, MT-ND4L, EHD4, CREB3, MTHFD2, ADIPOQ, RPL31, RPL13A, CKB, PURB, TSLIG1, CLOCK, NPHP1, HMGN3, BOLA2B, NPPB, SPTA1, ADAP1, NDUFV3, TSPO, RFTN2, PPBP, LINGO3, PYGL, DRD2, AKAP17A, SLC47A1, RIT1, ADAMTS15, CA14, DDAH1, C1orf198, GPC4, NTNG2, COPS9, NHP2, PPP1R3C, NUP62, PTPRE, TSPAN17, S100A13, FBN2, FBXO30, RAB31, MT-ATP8, NFIL3, TOB1, ME2, EFR3B, CIART, AGPAT3, GRK5, RASL11B, CRY1, ATP5ME, ADGRL1, TNFRSF12A, RETN, MRLN, RTN4RL1, DBI, TMPRSS13, NKX2-5, ANK1, GSG1L, THBS4, NT5E, FAM162A, PTPRS, WDR6, HAUS8, NPPA, ARHGAP44, YJEFN3, TMX1, SNTB1, KLHDC8A, RGS2, TRAPPC2, FUT2, ANKRD23, RPL3, CCBE1, FASN, NR1D1, AUTS2, PDZD11, CCN5, SCUBE2, GJA1, NQO1, SLC60A2, SCX, PLVAP, SLC38A1, TNFAIP2, FAM222A, PCSK4, ABAT, FHIT, CAMK1G, RNASEH2B, CP, SCD, H2AJ, KLHL30, CASQ2, BMAL1, GSTM2, JCHAIN, NFE2L3, CTSV, ADAM19, ZSCAN20, MT-ATP6, SLC17A7, MYL9, KCNE1, SOST, SLIT2, AACS, TUBB2A, YPEL2, GPT, PPP1R1B, PFKP, PABIR2, PFDN2, MYBPC3, EPHX1, ACTA2, SNRPD2, PRKG1, PNPLA3, CLASP1, CKAP4, NUDT14, GPC3, DACT3, CD151, BAIAP2, GALNT18, HSPB3, SPSB3, LOXL4, TNNT1, INIP, FAAP20, SH3BGR, UPK3B, SLC41A3, NDNF, EXOC3L4, COMT, PHKA2, RBIS, COLQ, ADCY5, CCND2, TMEM41A, BANF1, RHOC, ARHGEF18, PPFIA4, NDUFA3, PTPN4, ADPRHL1, AGT, GSTM1, ETV5, TMEM160, KIAA0513, NDRG4, PRSS55, GCK, LEO1, NPAS2, JPT1, PHC2, ATP8A2, IRS1, SLN, ATP6V0E2, NRTN, CST3, TESK1, SARDH, PDE3A, SELENOM, NRGN, PHLDA3, LGALS1, IFT122, PTPRN, SH3BP5, SNAPC5, ADGRB2, AVPI1, NCS1, NTSR2, CASQ1, IGF2BP2, COMMD4, ARHGEF10L, PPP1R3B, PLA2G5, KLHDC7A, CCNJL

Column: NIHMS1749811-supplement-Source_Data_Figure_2.xlsx-Fig_2b-Unnamed_32
Genes (282): ART3, CACNB2, APEX2, ETFBKMT, NTN1, KLHL33, SMCO1, CACNA1G, GRAMD1B, SLC22A3, FDFT1, PDLIM4, SLC7A1, PER3, PDE4D, TESMIN, CDK18, PPP2R3A, MYOT, ANO10, CDK5RAP1, EDNRA, UNG, FBP2, MGST3, RPL37A, IFT81, DIXDC1, FNIP2, NUDT7, KBTBD13, PARM1, SERPINB6, MYLK4, GSTA1, SLC46A3, DGAT2, ABLIM2, LRFN4, KCND2, TMEM47, ARHGAP26, PANK1, HCN2, TCEA3, FREM2, ARMC2, SBK1, TST, WEE1, PLIN4, CHD6, ZNF445, ZC3H6, GALM, AKT1, TTLL1, NAPRT, DAAM1, OTUD1, NPC1, EGLN3, TMEM150C, F3, CSDC2, RGS7BP, LRP4, SETBP1, PDE7B, TTC39B, MREG, CELSR1, LMOD3, CNKSR1, AGPAT2, B3GALT2, ALDH9A1, LDAF1, P3H4, DIPK1B, IL10RB, TOGARAM2, OPTN, KLHL38, PKIA, FAH, RMC1, MASP1, SGMS1, SLCO5A1, FARP2, SSTR3, GPR22, CPT1A, CLCN1, TMEM179, HDLBP, RBFOX1, PLA2G4E, TMEM82, GPR155, FBXO31, PCNT, CACNA1C, TACC2, CPXM2, SPTB, GRM1, CES1, KCNIP2, CNGB3, KCNV2, SLC40A1, NT5DC2, HDAC4, PITPNM2, ADHFE1, SPATA6L, BEST3, LRRC4B, ADRA1A, ALOX5, AMPD3, RNF144B, SLC10A1, NFIA, ABHD18, ABCC9, SLC4A4, EGF, GPSM1, FBP1, PRR29, DCP1B, CENPF, GPAM, ACSM5, CD28, ADAMTSL4, ADAMTS7, SRRM4, SPSB1, CAT, WDR44, NCEH1, KLF12, GNPTAB, AREL1, WIPF3, ASB14, SCN4A, RASGEF1B, PPIL1, MBLAC2, QSOX2, OBSL1, C14orf180, MSANTD3-TMEFF1, TCAIM, INSYN1, SMIM3, DDC, NRIP1, CREG1, MKNK2, GCAT, TMEM170B, INKA2, PERM1, GPAT3, USP54, KCNA7, PDE7A, HOPX, GADD45A, WNK4, ABCC1, PRODH, PVR, MAMSTR, PTPN3, KMT5A, SLC25A13, TTC38, PNMA8B, KCND3, RMND1, RHD, SLC25A42, PFKFB1, SCN4B, TIPARP, LGALS4, IDH1, EARS2, UBXN10, OSBPL6, SLC25A34, PRRG1, FLVCR2, GCA, RPL3L, GALT, CPEB3, PLSCR2, SLC37A1, HSD17B7, OSBP2, SLC2A12, PPP1R3A, MT1A, GNB3, CMYA5, NAV2, GYS1, HCN4, MTUS2, TRIM7, TMED5, LRRC2, FKBP10, SHLD1, DCAKD, LONRF1, PTGDS, KCNQ4, GPT2, ACACB, LGI1, LAMA5, SV2A, RHBDL3, LMCD1, RORC, MME, POLQ, SYNJ2, PRICKLE3, EFNB3, CDC14B, DBT, BAIAP2L1, SLC22A5, ECH1, ATP10D, SEMA6C, ARRDC3, ZNF385B, PRUNE2, SLC39A14, CCRL2, NAMPT, ARRDC2, BDNF, ASAP3, IL15, TESC, OPLAH, STOM, ABLIM1, PTP4A1, ADORA1, APBB2, COBLL1, CTNNAL1, MAGIX, SLC25A33, KCNJ3, RHOBTB1, ATP8A1, NUDT4, NFATC2, GPCPD1, BCL2L11, GNA12, MLF1, FOXO6, AGTPBP1, SMTNL2, CABCOCO1, COX6B2, HERPUD1

Column: NIHMS1749811-supplement-Source_Data_Figure_2.xlsx-Fig_2b-Unnamed_47
Genes (280): FKBP10, LRRC2, TESC, ACSM5, NUDT4, SLC25A13, SLC46A3, SMCO1, FLVCR2, CNKSR1, FREM2, FARP2, CES1, TESMIN, NFATC2, GPT2, HERPUD1, F3, TRIM7, TMEM82, SLC7A1, CACNA1C, APBB2, HDAC4, RHD, EFNB3, AGTPBP1, ABLIM2, KCNIP2, TIPARP, IFT81, SLC22A3, PITPNM2, GCA, ADRA1A, OPLAH, HOPX, CELSR1, KCNA7, TTLL1, OSBP2, LMCD1, ADAMTSL4, LGI1, PTGDS, RNF144B, DIXDC1, ZC3H6, OBSL1, SBK1, POLQ, ABLIM1, ASB14, GYS1, LRP4, NAMPT, WIPF3, GPR155, PLIN4, CREG1, FBP2, PTPN3, TACC2, CPT1A, DBT, USP54, TTC38, B3GALT2, ECH1, SLC4A4, GNB3, KCNQ4, TMEM47, RPL3L, CNGB3, SEMA6C, GALM, GRM1, CLCN1, PRRG1, CCRL2, WDR44, CPXM2, TST, DCAKD, RMC1, KBTBD13, SPATA6L, ARHGAP26, ARRDC2, OSBPL6, SLC40A1, GPSM1, LAMA5, PER3, MGST3, SCN4A, MASP1, SPTB, GCAT, CDK5RAP1, MAMSTR, RHBDL3, QSOX2, PDLIM4, NT5DC2, EDNRA, PRICKLE3, RORC, GNPTAB, SMTNL2, PLSCR2, INSYN1, PFKFB1, NCEH1, FBP1, SERPINB6, SRRM4, PERM1, KCND2, BEST3, AGPAT2, KCND3, RBFOX1, CDC14B, HCN4, CACNB2, PRUNE2, PPP1R3A, NAV2, SLCO5A1, SCN4B, SLC39A14, BCL2L11, CABCOCO1, ABCC9, PPIL1, OTUD1, LGALS4, ATP10D, FDFT1, TTC39B, LRFN4, GRAMD1B, KCNV2, SSTR3, TMEM179, COBLL1, PTP4A1, GPAM, CMYA5, DCP1B, MYOT, DIPK1B, LONRF1, GALT, SGMS1, GPCPD1, TOGARAM2, LDAF1, CD28, KLHL33, FNIP2, CSDC2, GPR22, MYLK4, ACACB, SPSB1, CHD6, KLF12, BDNF, COX6B2, TMED5, MKNK2, IDH1, ARRDC3, PRR29, ABCC1, GSTA1, DDC, PKIA, PANK1, PLA2G4E, NAPRT, IL10RB, ZNF445, SLC22A5, PARM1, STOM, GNA12, SYNJ2, TMEM150C, RASGEF1B, LRRC4B, MSANTD3-TMEFF1, ADHFE1, C14orf180, ETFBKMT, SLC10A1, FOXO6, CENPF, PRODH, TMEM170B, FBXO31, MTUS2, ABHD18, AMPD3, WNK4, PDE7A, ANO10, SETBP1, SV2A, AREL1, EARS2, CTNNAL1, ALDH9A1, RHOBTB1, HSD17B7, INKA2, SLC25A34, AKT1, MREG, MLF1, WEE1, ALOX5, CDK18, BAIAP2L1, NPC1, EGLN3, GADD45A, SLC25A33, EGF, GPAT3, UNG, ADORA1, APEX2, ART3, CACNA1G, CPEB3, TCEA3, TCAIM, ARMC2, ZNF385B, PNMA8B, NFIA, SMIM3, FAH, NUDT7, MBLAC2, SLC25A42, HCN2, NRIP1, SLC2A12, OPTN, HDLBP, PPP2R3A, PVR, PDE7B, PCNT, DAAM1, UBXN10, MT1A, ADAMTS7, KLHL38, RMND1, CAT, MME, PDE4D, ASAP3, DGAT2, IL15, LMOD3, KCNJ3, SHLD1, RPL37A, ATP8A1, RGS7BP, MAGIX, NTN1, SLC37A1

Column: NIHMS1749811-supplement-Supplementary_Tables.xlsx-Supplementary_Table_2-Supplementary_Table_2_IMAGE_output_list
Caption: of which 253 were upregulated and 300 downregulated in CM-RevDKO hearts (Fig. 2a and **Supplementary Table 1**)
Genes (23): ZSCAN20, CUX2, ZBTB20, KLF12, NFE2L3, BMAL1, GRHL2, SCX, ETV5, SIX4, HOPX, NFIL3, FOXO6, CLOCK, RORC, CREB3, SOX4, NR1D1, NPAS2, NFATC2, PKNOX2, NFIA, NKX2-5
